Source: Rummagene, which extracts columns of genes from supplementary tables. Genes are given as human symbols even where the study used another organism, and not in the table's order.

Genes (139): ABHD12, ADAMTS20, ADCYAP1R1, ADRB1, ANKS4B, APOL4, AREG, ATL1, ATP2A2, BCL2L10, BEST1, BRAF, BSND, CA8, CACNG8, CALY, CCDC178, CCDC181, CCDC33, CCKAR, CDH16, CDIPT, CEP152, CFC1, CFH, CHIC2, CLDN20, CLRN3, CLYBL, CNGA1, COL13A1, COPS5, CPE, CPNE4, CTSH, CYP4F12, CYP4F3, DLD, DTNA, ERGIC3, FCRL2, FGFBP1, FOXA3, GARNL3, GJA4, GNAL, GNPTAB, GPHRB, GPR18, GPR22, GPR4, HEATR5B, HOXB6, HSD17B7, HSPB7, HTR1A, IBSP, JAKMIP2, JUN, KCND3, KCNV2, KLF12, KLRC4, KRT20, KRT23, KRT32, LANCL3, LHX5, LPCAT2, LYST, MANBA, MAP3K10, METAP2, METTL25B, MGST2, MOSPD3, MRRF, MXI1, MYRFL, NDUFA1, NDUFB1, NOAZFP, NR1D1, NRG2, NTRK1, PCDH12, PCOLCE2, PER3, PIGB, PIK3R1, PLA2G10, PLA2G4A, PLA2G7, PLAAT1, PLAUR, PLPP1, PMEL, PMPCB, POLR1D, POLR3B, POU2F3, PTGS1, PXT1, PYDC1, RBP3, RHBDL2, RPN2, SARDH, SERPINB10, SERPINF1, SESN3, SHOC1, SLC16A14, SLC25A35, SLC28A1, SMPDL3A, SPAG6, SPATA6L, SPCS1, SSBP1, STOX2, SYT5, TACR1, TDRD1, TM7SF3, TMED5, TMEM126B, TMEM71, TMTC4, TRHR, TRPV1, TYRO3, UBE2H, UGT2B17, VPREB3, WIF1, ZDHHC13, ZDHHC19, ZPR1
Column: pone.0074009.s002.xlsx-Sheet1-Targets_of_mir-496
Caption: tested whether some of these genes were silenced in MCF-10A cells that overexpressed MBD2 (**Table S2**)  Repressed transcripts following MBD2 overexpression in MCF-10A that overlap with putative targets of hsa-mir-496. (XLSX)  Click here for additional data file

Paper: PMC3812180
